Paper: PMC9380343 (part 1 of 2)
Gene lists read by software from the paper's tables and supplementary files (Rummagene). Names were converted to human gene symbols, whatever the organism studied; row order is not kept.

Column: 12859_2022_4802_MOESM2_ESM.xlsx-Prediction_results_of_agorithms-Unnamed_0
Caption: measures methods, we selected top 50 ranking genes as the cancer driver genes. Figs. **2**  Additional file 2. Results of ranking genes for PDGPCS, PRODIGY and three centrality measures methods on BLCA, BRCA, COAD and HNSC cancers, respectively. In addition, we provided the full list of the gold standard driver genes from the CGC dataset
Genes (223): MUC15 CHMP4B STK3 RHOA DGAT1 ARRB2 CALM1 MAP1LC3A GNAL ACVR2A PRKACG ACOX1 HSPA1L TIMM22 GABARAP MMP1 CCT7 LMNB1 ATP6V1A PPFIA1 MYC MAPK7 EHHADH P4HB CYP2C8 PTK2 IFIH1 VCAN RLN2 COL11A1 LPIN2 F2RL2 RHOC RHOU NRAS CYP2E1 VDAC1 GSTT2B NCOA1 TFDP1 PLXNB1 TIMM50 COPS5 NRIP1 RAC1 RIGI CATSPER1 BGN DAG1 PSEN2 PLXNA3 DBT COL5A2 GGT5 ADAMTS18 SUCLG2 AKT2 PCNA PHKG2 ATF1 MAPK1 CDH1 ARNT ADAMTS12 TP53 TLR2 ACAA1 DHX8 IFT74 WNT7A IL1B RAC3 EGFR ACACB NOTCH1 SDS HSP90B1 BMAL1 VAV2 HPRT1 B2M NDUFA13 GOT1 PRKACB THBS2 KPNB1 GLP1R ACSL1 MRGBP WNT2B STXBP3 GOT2 CATSPER3 CFL1 MED1 PRKAR2A NCOA2 ZFYVE19 STAT5B TYMS TKTL2 MMP9 FZD2 GNAQ BMP2 SRC IRF9 HSD3B2 HSPA5 LYN ALDH7A1 CTNNB1 CSPG5 UCHL3 CASK B4GALT3 CYRIB CASP3 RHOT1 SMAD3 DGKZ GRM5 RAD1 CCR3 MYL4 SMARCA2 CD44 BCL2L1 MALT1 TNNC1 UGT8 MYH4 CAD HSPG2 ACVR1B PLCG1 IGF2 UGT2B4 KCNQ3 CTNND1 NLK BMPR2 TERT UGT1A3 OCLN SEMA5B IFNK LAMA3 CYC1 TRIM45 CCT5 E2F1 ALOX15 HIF1A ESR1 IRAK1 CRTC2 SHC1 HMGB1 LIPG RHOD CDS2 ITGB8 HSP90AB1 BCL2 FCGR1A APP FOS IL7R CNGB1 YES1 HRAS EPHB2 ITGAV MUC16 SALL4 MAPK3 GPX5 PPP1CA FKBP1A ADH5 HSD17B12 ALDH3A2 TRIM28 NDUFAF6 GPC1 PLCB3 SCN3A NOTCH2 GNG7 GRIN1 ACAN FASN DYNC2I2 TEX264 CHRNA1 ACTL6A SOD1 ARTN MAPK10 PAK1 IL2RA PLCG2 VCP GPX7 MAP3K1 IHH CD40 JAK2 ITGB1 GNG3 CCT3 CASP6 PLXNA1 SLC25A4 HCK MYL12B YWHAB SSRP1 PLA2G1B GRB2 IFNAR1 SPHK1

Column: 12859_2022_4802_MOESM2_ESM.xlsx-Prediction_results_of_agorithms-Unnamed_1
Genes (249): SFTPB TXN TCF3 MAX NOTCH3 VAPA SLC25A4 CAD RAD1 CDH1 PEX19 CALM2 BCAN KCNQ1 TFAP2B CDC42 RBPJ B4GALT3 MAOB DDC CNN3 CD9 ARRB2 MMP1 RAP1A CTNNB1 GOPC MEF2C PLXNA2 GPI ROCK1 AOX1 SH2D1A DPH3 RHOG TSG101 HSD17B8 RAC3 KLRC1 IL1A AKR7A2 SIN3A CYP3A4 SMAD3 VCP F11 RHOB C4B RAB2A DEFA3 SLX4 ARNT LRRK2 PRKAB2 SELE FYN MYD88 TECR STAT4 BACE1 CDK5R2 PPP4R1 GNG13 CD244 ECSIT EPRS1 MME RAC1 PRKAG2 ATP1A1 OFD1 FABP4 NGF BSG PRKG1 MAP3K5 C2 MUC20 SYK DLG3 ATF2 IGFBP3 PRKACA SLC8A1 HSF1 GPC6 CCT4 RHPN1 BCL2L11 ALB STK11 IL18R1 AHCYL1 ACTR2 HES1 BMPR2 APBB1 CADM1 ARRB1 MMP13 TNFRSF10B ASF1A ANXA2 ETFA NPHS1 MCL1 IGF2BP1 CD2AP SMAD2 MAP2K7 VCAN PIK3C3 GABRR2 TACC1 ARF6 PLAUR PPP1CB NOSTRIN APCS DCP2 MED1 HEXB ROBO1 TP53 DERL1 ITGB2 NOS3 TAT KATNA1 RCAN1 SMAD4 CAV3 PLXNA1 CFHR3 DSG2 BHMT NCOA1 MAPK14 USP10 HIF1A PC CYCS LIPC TYROBP ZEB1 SELP PTGES2 SLC3A2 MTR PYCARD GNAL SEPHS1 DLG1 CASP1 CYP27A1 PHKG2 RHOC ENO1 CAPNS1 SMARCA2 JUNB KCNJ8 SRF CFH SOD1 ATP1B1 FECH FAH USP12 KLRK1 CASP3 WWTR1 NOTCH2 APLP2 ACE2 GGPS1 MAPK11 TP63 ATP1B2 NRP1 C4A RANBP9 PRKACG TP53BP2 ATP1B3 BCL2 FURIN GORASP2 ZNF420 B2M MYC PRKCI CEBPA MYB GUCA1A CD46 NOTCH4 IMPA1 SF3A2 COPS5 ESR1 B4GALT1 UBE2I GNGT1 CYC1 GNG7 ATP1A2 HCST GLB1 PPIA TNFAIP3 LGALS3 SGK1 FDFT1 TJP1 OXCT1 ACLY HSPG2 CFB CTSG NLRP3 ITGB1 SHMT1 TIPRL ALDH3A2 TRIM28 CHRNA6 PIWIL2 TDRKH FCER1G PIK3CB IARS1 HNF1A CSNK2A2 PFAS RHPN2 H3C15 NOS1 TAX1BP3 EHHADH FASN RHO PRSS3 NHERF2 PRCP STK3 KYNU MAPK3 PPIL3

Column: 12859_2022_4802_MOESM2_ESM.xlsx-Prediction_results_of_agorithms-Unnamed_2
Genes (53): ZNF417 ZNF517 ZNF714 ZNF620 ZNF491 VCAN VDAC1 ZNF708 TP53 ZNF527 ZNF678 SVEP1 ZNF707 ZNF772 UBA52 ZNF844 ZNF697 ZNF709 ZNF696 ZNF552 ZNF627 ZNF546 ZNF793 ZNF613 TWIST1 ZNF700 ZNF623 ZSCAN22 ZNF680 ZNF619 UBQLN4 ZNF563 ZNF93 ZNF773 ZNF84 ZNF823 ZNF689 ZNF679 ZNF799 ZNF846 ZNF768 ZNF443 ZNF548 ZNF492 ZNF607 ZNF705A ZNF792 ZNF658 ZNF835 ZNF605 ZNF664 ZNF813 ZNF790

Column: 12859_2022_4802_MOESM2_ESM.xlsx-Prediction_results_of_agorithms-Unnamed_3
Genes (233): CUL2 GNG11 PSMB2 NCBP1 TRIM63 SPCS1 MAPK3 UBE2O LRSAM1 MYLIP CPSF2 GNG5 PAFAH1B1 VHL CREBBP SF3A2 TRIM37 H2BC5 UBE2F NUP107 SNRPB H2BC15 CDC20 RPS27A LRR1 FYN ARRB2 PRPF4 AP2M1 KBTBD6 RPS27L UBE2N ACTB NCBP2 POLR2I ADCY7 TAS2R46 RPA1 RNF25 H2AZ1 PML SKP2 RNF6 FBXO6 UBE2Z SOS1 ARIH2 CDK2 POLR2F UBE2G1 INSL5 H2BC11 SEC61A1 CLTC MAPK1 ATF2 TMED2 CNR1 LYN SRSF5 MRPS11 RBBP6 UBE2R2 H2BC13 GNG2 NCOA3 PRKACB OPRL1 POLR2K EIF4A3 SNW1 GNB5 PPP2R1B VAMP2 PLK1 BTRC PRPF19 ANAPC2 UBE2G2 UBE2C RNF182 ASB17 RXFP3 PRKACG MAGOH GNG3 CCNB1 RNF217 FBXL3 PPP2R5A ALYREF HDAC2 PSMA6 RPS23 TRAF7 FBXO44 ADCY3 PCNA RPS27 CDC42 SNRPD1 SRSF1 EIF2S2 DVL2 PLCG1 GTF2H1 CUL1 SOCS3 POLR2G CDK1 NRAS UBA1 UBC EFTUD2 PSMA3 PSMD3 ADCY5 EGFR BTBD6 UBE2D3 TFRC PRPF8 RPL7 RNF114 APP TRIM28 UBE2K ZNRF1 MAGOHB UBE3A EGF RNF144B RPL39L MAPK8 CPSF3 H2AC7 TAS2R3 CXCL8 GNAI3 GNG4 H2AX HSPA8 SF3B5 SAA1 FBXW11 SKP1 CCNF UBE2A H2AC6 RHOA H2BC21 CTNNB1 RBBP4 RNF34 UBE2V1 BRCA1 SHC1 DTX3L ITGAV UBE2E1 ANAPC1 AREL1 ASB7 H2AZ2 GNG10 UBE3C PSMA4 CDC27 HERC5 HERC2 PSMD12 NEDD4 ANAPC5 UPF3B TP53 PIK3CA PPP2R1A GTF2F2 ADCY8 GNG12 SRP68 RAE1 GNG7 PLCB3 SMURF2 FBXO22 UBB PRKACA SRP19 PPBP UBA52 HCAR2 RNF111 UPF1 RAC1 TRIM9 NMUR2 CDC23 SIAH1 NUP43 RPS2 POLR2C FPR3 ASB18 RNF19A FBXW9 LPAR3 POLR2B HSP90AA1 H2BC12 RNF213 ITCH PSMD14 MTNR1B PSMD11 H2AC25 UBE2V2 GNB4 UBE2H UBE2D1 CCR3 PTAFR MCHR2 RPL5 SRC RPL26L1 MEX3C COL7A1 CXCL9 EPN2 CSNK1D UBE2M PIK3R3

Column: 12859_2022_4802_MOESM2_ESM.xlsx-Prediction_results_of_agorithms-Unnamed_4
Genes (239): UBB DNM1 LEPROT PIK3R3 ARRB2 LDB2 EGFR H2BC5 MSMO1 RAB40AL ATF2 ACTB ACLY ADCY7 KAT7 H2AC7 HBA2 MED1 CTNND1 PLK1 TMEM50A PRKACA POLR2B PPP2R1B HBG2 IP6K1 UBE2D1 PPP1CC EP300 ACACB ZFAND6 DEFA3 CDK2 CCT5 SNW1 ITGAV KCNG1 APP CCR3 PIK3CA PPARGC1A DEFB119 GNG10 IGLL1 BRCA1 EIF4A3 SLC3A2 CYCS H2BC21 COCH YES1 BTF3L4 PDGFB AKT1 NAA30 CKAP4 P4HB H2AX NFKB1 SUMO1 LYN ASIC3 ARSA C9orf78 MAPK14 PON1 PEX3 H2BC11 RPS27A EFTUD2 RELA HIF1A FHIP1B PPP2R1A AKTIP AP2M1 SLC25A14 C1QC SHC1 KCND2 SMAD4 GLRA3 ZNF397 GAMT NCBP2 UBC TFRC PPP2CB H2BC13 NPL RAE1 DEFB125 CDK1 SMURF2 PRKACG NOTCH1 ARX TRIM28 PCYT2 SOS1 RBBP4 HDAC2 CTNNB1 FTSJ1 ZFPM2 COL7A1 PRKCA APLP2 ZSCAN32 CDKN1B EGF PLCG1 NCOA6 MAPK1 UNC119 AHSP PSME3IP1 GNG5 KCNAB1 JAK2 HSP90AA1 VRK1 SDC4 NAA10 PRKCB PCNA CSNK1D HRAS MME ATRN NRAS PTPN11 H2AC6 JUN SMURF1 ARSL ADCY8 POLR2C RAC3 CYP1A1 POLR2F GNG4 PML IDNK PTAFR CDC20 HOOK1 ZWINT TMED2 PKM PGBD1 LAPTM4A RAB40A ADCY5 P2RX6 AJUBA DEFB110 HBB MAP3K1 CAD ARRB1 GNG3 PAFAH1B1 DEFB126 STOML3 PRKACB UBA52 DVL2 TP53 MDN1 TRIM25 ZSCAN30 TSEN15 PLA2G1B COQ6 UNC119B POLR2K CCNB1 VDAC1 CREBBP ADCY3 SKP1 HSPA8 RNH1 GSK3B CXCL8 HCN4 CAMK2B F2R MYC POLR2G RAC1 CYP2E1 MAPK8 NCBP1 RHOA RPS27 PTK2 PRKCE SF3A2 GUCA1A CLTC DCTN3 PRPF19 FYN NAA35 CHUK MGAT4A UBE2C ITGB1 CDC42 NAA16 FGFR2 GNAI3 TBL1XR1 H2BC15 PDZD11 H2BC12 PAK2 POLR2I HARS1 UCP2 PPBP COL1A2 MAPK3 NUP107 EHHADH STOM AURKA YWHAB CDC27 SRC CPOX SMAD3 ATM VAMP2 PLCB3 SCAND3 PELP1

Column: 12859_2022_4802_MOESM2_ESM.xlsx-Prediction_results_of_agorithms-Unnamed_5
Genes (250): TSNAX TNFAIP3 LAMP1 CPA2 TP63 NUDT10 RNH1 RAB40B RMDN3 PON1 PDZD11 COMMD9 RMDN2 KIN RHPN1 IQSEC2 COQ5 COMMD6 SGTA QDPR TMEM50B EDA2R IGLL1 GLRA3 MMACHC CNNM4 IDNK LAPTM4A HOOK1 EDA CELSR3 CPA4 MGAT4A RAB27A SENP1 IL17RB HSD3B7 SLC25A14 PTPRN PDHA1 FAM91A1 B4GALNT1 LGI4 MAEA PHLPP1 UNC119B VRK1 MOCS3 STOM USP11 DYSF HLA-DMA RIPK4 DICER1 CIC STAU1 CSTPP1 P2RX5 NPHP3 PEX6 SERPINB4 KCTD5 PALS1 SPDEF LMF1 HCN4 AGPS RBMS3 RBMS2 SLC16A8 IL27 NUDT11 SLC3A2 MCAT LAMP2 CCDC68 HAO2 APLP2 MME GNPAT SLC16A1 HOOK2 CYP27B1 ARFIP2 AUH FAAH2 ERAL1 LDB2 TEX14 DOK4 METTL1 SLC33A1 ST8SIA1 GUCA1A RAB32 MSL2 NSFL1C RFNG C17orf75 ZFAND6 P2RX6 ABITRAM TSN PEPD PCK2 STOML3 BTD PEX26 PUS10 AHNAK PPP1R14B ASIC1 PDCD2L RAB2A RIF1 NAIP PPIA PSTPIP1 DMPK NAP1L5 CARS1 STK3 P2RX4 AMOT TDP1 TSLIG1 CARS2 GRWD1 MTERF4 ROPN1 MACIR HYCC1 ERGIC2 TFAP2E PTPRN2 UBXN6 MEFV NPL RFX5 FHIP1B NSUN4 POMT1 MSMO1 PEX3 ACBD4 CPA1 ISCA1 RCN2 CYP8B1 ACOT13 EEF1B2 ESYT2 CYP24A1 REXO1 UNC119 CEP55 PTP4A1 CKAP4 IL25 RASSF3 CITED4 TOR1AIP1 ATG2A EXTL1 CYS1 CLCA2 POMT2 ADAM11 TNIP1 AASS SCP2 RECQL5 ERGIC3 FLOT2 PCYT2 LRFN3 SLC38A1 ZFPM2 ACBD5 MOCS2 NLRC4 PLN PSPN DRC11 LMO3 ZDHHC2 NIN WIPI1 ARX ASIC2 COQ7 RTCB ACOT8 KAT7 IL33 RPH3A RWDD4 ATXN1 CLCN7 TAPT1 TRNT1 PPP1R13B PGP DPH3 SUCO LMF2 MTRR EBI3 ANKRD27 REXO2 PDK3 MFNG HMGCL SLC38A2 CLCA1 CD74 SIGLEC11 LEPROTL1 ANXA6 TTC7B NOL10 VWCE MDN1 UCP2 ESYT3 ARL8B CPOX WDR4 BLTP3A COQ6 GORASP2 SPR RHBDF2 RNF13 APEX2 SLC5A6 DRG2 ST8SIA5 EXTL3 NUBP2 TTLL1 LRRC40 KCTD3 CFAP410 SERPINB3 CCDC9 IL17RA IL33R ASPM RFXAP

Column: 12859_2022_4802_MOESM2_ESM.xlsx-Prediction_results_of_agorithms-Unnamed_7
Genes (240): F2R FLOT2 PNPO SMAD4 GPX8 SFRP2 ADSS2 PLCG1 CDK8 NOTCH2 CDC42 AGXT2 CYCS HSP90AA1 NOS2 ACAA2 HSPA9 GGH LMO4 EPRS1 GPI SDC1 PRKACA CTNNB1 RELA FYN TOMM40 ASNS CCT8 CASP3 RUVBL2 MAX EPHX1 CASP6 RFK BID RET PRKAB1 ITGB1 MS4A2 MLST8 PPP1CC ASS1 ILK PYCARD CYP2E1 HSD17B7 PTP4A1 PCYT1A GRIN2D GALNT2 MEMO1 HSD17B12 STAT1 CDH24 ACAT1 CD79A MAPK1 AHCY IL23A TGS1 BCL2L1 CDK5R1 RAC1 CYP7A1 GRB2 FGB CYRIB NCSTN DLD ACTB ACACB CPS1 CERK CYP27A1 NOS3 GSS PPP1CA TGFB1 RAB3A HRAS TP53 MED25 E2F1 TCF3 IMPA1 TRAF2 PVR PGM2 MED6 FOXA1 GAD1 ALDH7A1 PLCB3 MAPK11 MMP1 RXRA UNC5B TBL1XR1 ACSF3 MYB GPC1 ITGAM PHKG2 OXCT1 ADH6 CDH1 SCNN1A RHOD MEF2D STX1A FLNB MGST3 UGT1A4 HMGCS2 KITLG ALDH4A1 B4GALT3 CAD SHMT1 GNAT3 ALDH1B1 FADD ASF1A TRAF6 CARM1 FADS2 FGG ALDH3B2 RHOC MAPK13 FDFT1 MMP10 IRF7 STAT6 PTK6 PARD6B GSTA3 PLAUR ITGB4 GSN DUSP4 PLXNA3 ACSS1 FXN HSP90AB1 PARD3 CAPNS1 TOLLIP ATP1A1 DCTD GPX2 JUN EIF4E ARF6 SMAD2 LRP6 GPCPD1 NANS TXN CDIPT MED1 ADSL CHRNA6 CYC1 NCOA2 BCL2L11 SMARCE1 GNGT1 GNG13 PRKACB PPP2R2C RHOA PRKACG GFRA1 ATP1B1 YWHAZ PI4K2B FN1 MMP9 PPP1R3B F11 CCT3 IL2RA HSD17B4 CACNA1D AKT1 PTK2 PTPRF PLA2G6 H2AX TRIM28 CNDP2 SMAD3 VAV3 DERL1 EHHADH CDC25C RAN CIT MED21 PLAU RASA1 YWHAB PCNA ALDH3A1 TP53BP2 VCAN GLS UQCRQ FOXO4 SHC1 PTPN6 WNT3A COQ2 IL24 RB1 EGFR SMARCA2 RALA TLR4 DGKZ CYP2C8 COPS5 SOD1 ITGB7 KRAS IGF2 HSF1 FGA DCN IGLL5 SHMT2 CACNA2D3 CD44 ATP1A3 STK24 PTGES ARPC3 MYC

Column: 12859_2022_4802_MOESM2_ESM.xlsx-Prediction_results_of_agorithms-Unnamed_8
Genes (272): CYP7A1 SLC3A2 PRKAA1 CIAPIN1 RALA DCN CTSG SMAD2 MAPK1 CNOT1 CALM2 FOS PYCARD USP33 HK3 ASS1 PLXNA1 IGLL5 CASP1 ADAM2 CTNND1 PRDX1 FCER1G FNTB KHDRBS1 GGA1 CDC25C TCF4 ATP1B1 NPLOC4 MPPED1 ALDH1B1 STMN1 MAFG NOS2 CTNNB1 CDC42 DLAT TNPO1 NFYA PLG NFATC2 VLDLR KLK3 CNN3 PPIA PFAS PLXNB2 SLC25A4 TFAP2B BHMT AOX1 PRKAB2 GOT2 NANS MMP1 PPP1CC GATM RIGI FADS2 E2F1 HIF1A MCL1 PNLIP EHHADH GUCA1A NHERF2 NOTCH1 MMP2 BMP2 FASN MAX GNGT1 VDAC3 MST1 TXN CYP1A2 FECH C2 YOD1 SULT1A1 PRCP ATP1A1 ARF6 SNX3 USP12 H3C15 DDC VDAC2 FOXM1 RANBP9 RAP1A SHH SHMT2 SMAD4 WWC1 ALDH3A2 DERL1 SMARCA2 FXN PIK3C3 TDP2 PGM1 H1-3 ZNF24 TAT CYCS HSP90AB1 CEBPA CDON MAPK14 B4GALT3 TYR VCP NOS3 CASP8 TRIM28 HBA1 B2M PCNA MED1 PAH TLR4 DEFA3 NOS1 PRSS3 IGFALS TP53 HSP90AA1 ACSL5 RHOA PIAS1 PLXNA2 VTN PHKB AFMID TYRP1 RHOC YWHAB ENPP1 BACE1 APOB NCOA2 CDIPT ITGB2 UBE2I VAPA TNFRSF10B BCAN TDRKH SERPINB3 ROCK1 JUN EFCAB7 ZRANB2 UBE4B IMPA1 NGF ITGAL BCL2 ARRB1 GNG13 BMPR1B PRSS1 PRKACG TFDP1 PRKACA CAPZA1 MAFK DHX8 PHKG2 F11 NNMT KRT1 ACLY MTR CD244 GOPC LBP NOTCH2 IGF2BP1 RAN CDK5R1 B4GALT1 FYN FURIN HSF1 KCNQ1 PRKAG3 CSNK2A2 STK11 H1-1 FNTA LMNB1 DAG1 RAC1 UFM1 AGRN SRF TNFSF10 ALDH9A1 CASP3 SDC3 ATP6V1A BMPR2 PPARA GNAL PPP1CA ACACB CYP3A4 IGFBP3 STAT6 DLD HEXB MYB DNAJB4 ACAN HBG2 PC MUC20 SOD1 SELE MALT1 COPS5 FABP4 AKR7A2 WDR11 MARK2 ARNT SF3A2 BTG2 SHMT1 CD9 PRKACB MRTFA PTPRF SLC9A1 NCOA1 STIM1 SMO EXOC4 VCAN HSPG2 DLG1 NFATC1 USP10 RAC3 MAPK11 CHMP4C CCNL2 GNG7 CFH FDFT1 YARS1 SDC4 SCP2 FLOT2 STK24 CDH1 VDAC1 MYF5 STX4 NFYB VAPB ARRB2 ASH1L FAS MAPK3 IL4I1 TNFRSF18 ADD1 EPRS1

Column: 12859_2022_4802_MOESM2_ESM.xlsx-Prediction_results_of_agorithms-Unnamed_9
Genes (59): ZNF701 ZNF714 ZNF799 ZNF813 TRAF6 ZNF696 ZNF570 ZSCAN10 ZNF417 ZNF768 ZNF793 ZNF491 ZNF45 ZNF467 ZNF620 ZSCAN22 ZNF605 ZNF708 ZNF544 ZNF517 ZNF763 ZNF84 TFAP2A ZNF345 ZNF682 MST1R ZNF596 ZNF492 ZNF716 ZNF805 ZNF829 TWIST1 ZNF443 ZNF664 MMP2 ZNF468 ZNF582 ZNF680 ZNF549 ZNF613 ZNF470 ZNF606 ZNF607 ZNF563 ZNF679 ZNF709 ZNF584 ZNF835 ZNF790 ZNF792 ZNF558 ZNF846 ZNF286A ZNF519 VCAN ZNF658 ZNF689 ZNF93 ZNF623

Column: 12859_2022_4802_MOESM2_ESM.xlsx-Prediction_results_of_agorithms-Unnamed_10
Genes (232): ITGB1 ANAPC4 U2AF2 UBE2D4 CDK7 GNG11 CDC42 FBXW5 CETN2 RPS2 RPS21 HSP90AA1 SRSF5 AP2A1 RPS10 JAK2 PTBP1 TRIM28 UBE3D UBE2L6 F2R POLR2K ANAPC5 GNB4 RPS15A RPL39L H2BC11 H2AZ2 UBE2D2 GNGT1 RBCK1 CUL2 UBA52 RPL5 WWP1 PPP2CB FBXO4 EFTUD2 SRSF1 PPP2R1A GRM4 RPSA H2AC14 ANAPC7 TRIP12 SH3RF1 EGFR UBE2C UBR1 HTR1A RPS7 FBXO15 SKP1 SNRPD1 GTF2F2 FBXL5 KLHL21 MAGOH CDK1 H2AC6 APP HRAS PSMB4 PMCH KIF2C PSMD4 CCNB2 RNF19B H2AZ1 POLR2B RPS20 H2BC12 UBA7 TP53 FBXW10B KEAP1 RPS4X CDC26 RHOA AKT1 ANAPC2 CDC16 FBXO31 F2 SNRPD2 GNAQ RPS27A GNG3 NPY1R UPF3B PLK1 AGTR1 ADCY9 GNG4 BRCA1 GNG5 FZR1 RNF213 MAPK3 ANAPC11 H2AC7 H2BC13 ELAVL1 EIF4A3 ZW10 ACTB NUP133 CDC23 CDC20 UBB CKAP5 ASB1 RPS23 RBBP7 UBC RPS18 ITCH RPS3 FBXL16 RPL35 RPS8 KIF18A XAB2 SRC UBE2S RPS27 HTR1E CDC27 TAS2R39 RPS9 RPL11 GTF2F1 GNG7 EP300 RPS19 GRM8 BUB1B RPS5 FBXO6 UBE2D1 GNB2 NCBP1 RPS15 GNB3 POLR2G POLR2C RPS13 DTX3L RPL26L1 STUB1 NCBP2 UBE2H ARRB1 RPS28 PSMC4 RAB1B RPLP0 YWHAE CSNK1D MAGOHB POLR2F UBA1 ADCY2 ANAPC13 NUP37 PIK3R3 PRKACB ADCY5 RNPS1 GNG10 GNAI3 RPS12 FBXW7 DYNC1I2 POLR2J POLR2L RPS14 H2AJ LSM4 AURKA PPP2CA CSTF2 CENPE UBE2M UBE2A TRIM11 CASC3 PRPF19 RNF14 BTRC CDK2 UBE2N NAPA B9D2 CCNB1 ARF1 POLR2E RPS6 PIK3CA HSPA8 RXFP3 OPRL1 PRKACA POLR2I RPS3A GNG12 RPL3 CCNF NMUR1 CREBBP UBE2E1 RPA3 RPS11 PPP1CA EDNRA SIAH2 H2AX UBE2Z SH3GL2 LPAR5 CLP1 RPS25 UBE2V2 PIK3CB POLR2D MKRN1 HNRNPH2 PTPN11 GNG2 RPS24 CUL1 RPS16

Column: 12859_2022_4802_MOESM2_ESM.xlsx-Prediction_results_of_agorithms-Unnamed_11
Genes (227): TCEAL4 RP2 SMAD3 JUN KRT10 KLHL29 HMGCS2 SYK HSPA8 PRKACB H2AC14 TFRC GAD1 GNG4 EFCAB7 PSG3 GNG7 TP53 ARRB1 CD44 HMGCS1 GAMT SRC UROS CD3G HRAS MAPK8 ZKSCAN3 BTF3L4 PDZD11 AMACR CETN2 ZWINT CREBBP DMD VDAC1 GNG2 SF3A2 EP300 F2 PRKACG ZKSCAN8 CCNB1 COQ3 UBE2C UBE2I HLA-C PSG1 MAPK11 PLA2G4D ADAM20 IL36B MAPK1 RNH1 POLR2D GATB CDC42 PLCG1 GTF2F1 CSNK1E CDC20 CLPP H2AC7 TDRD6 KCTD17 CSNK1D UBE2N UBE2D1 RAB40B PRKCB CTNNA1 KCTD13 ZNG1B CDKN1B AKT1 JAK1 COL1A2 PAK2 RAB8A PAK1 ADCY3 DYNLL1 UBA1 COQ5 POLR2G PRKCA SLC25A14 UBC MED1 PTPN11 GNB2 NOTCH1 CHRM2 SPIRE1 ITGA1 CCND1 DOLPP1 MAFK CDK7 ITGB1 PAFAH1B1 CDK1 GNG12 PIK3CA ACTB UBB CCT5 ESPN HSP90AA1 NFE2 SMAD2 ZNF397 MAX MAPK3 ZP3 SDSL ARRB2 ENTPD3 TGFB1 DVL2 HBG1 NAPA PPP2CB RPS27A ZNF396 ADCY9 GSTA2 TRIM28 SHC1 TMEM50B APP CDK2 PACS2 VAMP2 WIZ ADCY5 FAAH2 NOS3 UCP2 SCAND1 EDA AP2A1 QRSL1 POLR2I AGTR1 POLR2F PPP1CA CYS1 LEPROT PPP2R1A THBS1 LEPROTL1 HDAC1 STOM ANAPC11 PCNA PRKACA CTSB RPN1 HOOK1 RBBP7 CARM1 BRCA1 POLR2C H2BC12 GRB2 PRPF19 NARS1 RAC1 POLR2E CTNNB1 RELA POLR2J PPP2CA POLR2K H2AX PLCB3 TRAF2 CSTPP1 STARD6 AURKA EHHADH H2BC11 GNGT1 KNG1 CAD YWHAE PPP1CB NUP133 TPH1 EGFR PIK3R3 JAK2 COQ7 NARS2 MET IL2RA GNB4 NOTCH2 LAPTM4B GNAI3 KCTD3 SDC1 CDH1 RAB1B CRIM1 UBA52 ASIC3 POLR2L RHOA NCBP1 NSF COQ9 POLR2B MYC TPGS2 MUC20 EDEM3 MAPK14 KCTD10 ASIC2 RPL26L1 IQCE EXTL2 STOML3 COQ6 GNG5

Column: 12859_2022_4802_MOESM2_ESM.xlsx-Prediction_results_of_agorithms-Unnamed_12
Genes (257): EMB EXTL2 CLCN7 NLRP2 MACIR PLN FUBP1 PACS2 SLC6A11 ROBO4 RMDN3 KCTD17 TARDBP PNPLA1 TXNDC9 ULBP3 CPA1 TNFSF4 ABCC9 DDX1 MYO16 CARS1 POMT2 GLO1 TCEAL4 CTLA4 HYCC1 UBAP2 P2RX3 DAGLB KCTD3 ARX LRRC4 HCN2 FAAH DAGLA SLC16A7 FUBP3 RNASE1 SLC38A1 HAGH UROS UGGT1 ANKRD27 ATXN1 IWS1 CD200R1 FOXP3 TPH1 TSLIG3B MMADHC TRAF4 FUCA1 CEP55 SPDEF ALG9 PEX11B NDRG3 CELSR2 DDRGK1 CHST3 RAB32 EDA MSL2 PEX12 RP2 ALB SLC9A7 PDZD11 ADAM11 COX10 P2RX6 CRB1 UGGT2 KCNK2 SLC6A13 CYB5R3 TAPT1 CYP8B1 POMT1 GNE DNAJB5 HPCAL4 TXNDC17 CRB2 SERPINA10 RGN SRBD1 KCNK10 CIC WDR4 UAP1 TLX2 CRIM1 RNH1 MYG1 PHAF1 SLC1A1 ERGIC3 CD48 LTC4S GCDH IL36R IQSEC2 ANG DMPK SPIRE1 TPGS2 CPA3 FUCA2 ZFAND6 EXTL3 DNAJC17 CELSR3 CZIB ANKMY2 TTC7B RMDN2 PON2 PLA2R1 SLC25A27 MSX2 CNN3 SLTM CDV3 EIF5AL1 LAPTM4B PPP1R8 KLHL29 ZP3 NAPSA KPTN ADAM20 XPNPEP2 SLC12A7 FPGT CDK5RAP3 GAMT KCNJ8 PROZ TRPM7 SORL1 SLC10A1 BAIAP2L1 PON3 OSTM1 CD200 OGDHL PANX2 EXTL1 ATG2B PANX1 IDNK GABPA ESPN PEX6 CHST7 RBM4 GLRB GGA1 ACBD4 SLC19A3 GLRA2 CYB5A SLC1A6 TRMT6 SLC25A14 KLRB1 RAB40B VPS35 LGI4 CTDSPL TRMT61B MAG MTERF4 ZC3HAV1 AMACR EIF5A ZFR IL21R TEX14 SLC19A2 TRPM6 METTL1 STOM VDAC1 SLC25A12 MPC1 DHPS MTRR ULBP2 EDEM3 COX6B2 MPC2 LGALS9C ULBP1 ASCC2 CKAP4 CD244 MRC2 CPA4 TNFRSF4 IL36B IL36A CDCA3 ELANE SLC38A2 PEX10 NTNG2 MFAP4 SLC5A6 SUCO ASIC1 BCAS3 ITFG2 CLEC2D CTSB CARS2 OMG MEP1B ERGIC2 MSX1 NOS1 UCP2 SEMA7A FECH DAG1 IL21 METTL13 NSUN4 GFUS THUMPD3 ZDHHC2 PEX26 TDRD6 WIPI1 POMGNT1 EFEMP1 HOOK1 WDR45 GATB SFTPB SLC9A6 LAPTM4A HCN4 SLPI CLPP ALOX5AP ASCC1 WIZ PEX11G TMEM181 MTERF1 ALG12 ACBD5 WDR45B HSD3B7

Column: 12859_2022_4802_MOESM2_ESM.xlsx-Prediction_results_of_agorithms-Unnamed_14
Genes (159): GBP7 BMP4 SLC18A1 B4GALT1 CHRNB1 LRRC4B SRM PLXNA1 TRPC5 STX1A NANS CLDN10 HKDC1 GSTM5 FYN TRAF6 ITGA2 GNAL MET PRKACB TPM4 PROCR BCAN TUBA3E RGMB GAD1 SORBS3 LGALS9 TTN NOS3 GGT7 CYP2J2 MYC ALDH1B1 UCHL3 SIN3B ITGB1 HELZ2 MAPK3 GTF2IRD1 ZYX GPC1 WDR74 PLXNA3 PLCG1 AGRN HCFC1 CDC42 PRKAR1B EXOC4 MST1 NFATC2 KCNAB2 F3 TP53 NAA25 ATP6V1A H3C15 NDUFA11 IL27RA SMARCD1 RAC1 HSPA4L VPS37D STAM ADD1 PLEKHM2 ACSL4 CYP2B6 EPO PARD6A PPA1 PANK3 CDK5 ARNT PFKL NHERF2 MIOX DFFB GNGT1 ACLY GABARAP NDUFAB1 PRKACA IL15RA MAP2K3 ACSL6 NOTCH3 HIF1AN RALA COXFA4 MFAP2 IL17RC GPI ACSBG1 FGF3 TYK2 TMOD3 GOT2 CTNNB1 PRL SMOX APOE GLO1 RHOT2 DUT SMAD4 GPC3 TFAP2E YAP1 CNN3 PFKFB3 RHOBTB1 MYH10 E2F1 SALL4 MMP9 THOC2 CPLX1 PAIP1 ATP6V1C1 PHKG2 ASAP1 STING1 YWHAB MLST8 CITED2 STK3 FGF20 SMO AHCY PARD6B HSP90AB1 TKT EMC8 KIR2DL1 ESR1 ETFDH ETS2 LRCH1 ALDH18A1 CDK8 MYH6 CDK11A PVR ARRB2 ALDH7A1 RAET1L COMMD4 CCR8 EHHADH ULBP3 NALCN SDC4 SMAD5 RHOT1 CDH10 CLIC5 GPC2

Column: 12859_2022_4802_MOESM2_ESM.xlsx-Prediction_results_of_agorithms-Unnamed_15
Genes (268): B4GALT1 CYP51A1 GAD1 ACAT1 AGRN PPP1CB PRKACA CCT8 VAPA SFTPA1 MALT1 LGALS3 PCNA MMP1 TP53 SPHK1 MOCS3 ATF4 EIF2AK2 HSPG2 HKDC1 ARRB1 PTK6 AKR1B10 RTN4 ATP1B2 PRKACG ESR1 RMND5A PPP1CA TKTL2 PLXNA1 SDC1 RRAS BMPR2 HNF1A ATP1A2 NOS1 MMP2 CDC42 SMAD4 CYP3A4 RBP1 ATP1B3 MST1 ATP1B1 MTOR ABCA1 TKT COPS5 ALDH1B1 RHOA PPP4R1 MPI TJP1 CHRD SYK SULT1A1 XDH STK3 OXCT1 ALDH18A1 BHMT ACADM CTNNA1 CPA3 DLD NEDD8 SMAD2 KCNQ1 UCHL3 CHRNB1 NOS3 MEF2C DPYD RUVBL2 NOS2 CAT SNCA MED1 RBPJ VCP BAX GNG13 ACLY SLC25A4 PYCARD YWHAB H3C15 PRKAR2A ASS1 KPNB1 PLAUR LIPC UGP2 PRKG1 STX1A TRIM28 STK11 AKR1B1 TAX1BP3 RAB2A KCNMB1 FYN HSD17B12 GOT2 CYP7A1 CDC25C LIPE ALDH9A1 ITGB1 PTGES2 FAH LGALS9C GNAT1 LBP SRC SDC4 ASPA TYR APOA1 IL4I1 GLUD1 EGLN1 GOT1 NRXN2 PC HES1 FOXA1 UPB1 CAPZA2 CCT4 RAP1B ACTA1 GAD2 MAPK11 MAPK1 CTSG CAB39 CASP3 STX4 ILK DAG1 JUND PLN NOSTRIN GNGT1 MMP14 HDAC1 CAD PDHX FOSL1 SUMO1 MAPK3 SMAD1 RAC1 SLC8A1 UBA52 TRAF6 HSPA5 MYC BPNT2 TFAP2C PPP1CC UGT2B11 UGT1A1 AHCYL1 CYCS GNAL NLK CD38 CDK5 RALA BCL2 TERT WDR82 STAT6 ATF2 PRKACB BCL2L11 DERL2 MAPK13 SFN ATP1A1 KLK3 ARRB2 SMAD3 ARF6 CYP2C9 NFATC1 EXOC4 NCOA2 PIK3C3 SIN3A PLEKHA7 SMO RORA HSF1 EHHADH PFKL CASP6 PRKAA1 RHOB SF3A2 GNG7 GGCX ATP1A3 GUSB FURIN BMP2 MYB ANP32A VAPB ACSS1 VDAC2 TRPC1 CALM2 DDC HIF1A ENPP3 HMGCS2 TXN BCL2L1 FOS NFATC2 IL18 PGM2 E2F1 ACTR2 CDH2 DLG1 TCF3 MAPK14 PHKB APOB CDA MAP2K7 CTNNB1 IL18R1 ALDH7A1 LDB1 ALDH4A1 IGLL5 PHKG2 ZWINT IMPA1 SLC9A1 PFAS INS PNP FABP4 SDC2 BMPR1B IGF2BP1 JUN DYRK1A RAP1A NOTCH1 LDHD GPAM PRKG2 IDO2 ALDH3A2 HK2 LEF1 SMARCA2 PCCB TRAF2
